Paper: PMC8576034
Source: Rummagene, which extracts columns of genes from supplementary tables. Genes are given as human symbols even where the study used another organism, and not in the table's order.

Column: 41598_2021_Article_1194.nxml--Gene
Caption: there is no gene mutation specific to H15. Since there were 11 genes in 5q**2**  The results of gene level loss of function variants enrichment testAlt (N)TMEM232CAMK4EPB41L4ALOC102467214MAN2A1SLC25A46NREPSTARD4TSLPWDR36LOC100289673
Genes (9): EPB41L4A, SLC25A46, NREP, MAN2A1, CAMK4, STARD4, TSLP, WDR36, TMEM232
